Paper: PMC13805096
Gene lists read by software from the paper's tables and supplementary files (Rummagene). Names were converted to human gene symbols, whatever the organism studied; row order is not kept.

Column: v1.xml-Table_3-Gene
Genes (13): MT-ATP6, MT-ATP8, MT-CO1, MT-CO2, MT-CO3, MT-CYB, MT-ND1, MT-ND2, MT-ND3, MT-ND4, MT-ND4L, MT-ND5, MT-ND6
